Paper: PMC5625019
Source: Rummagene, which extracts columns of genes from supplementary tables. Genes are given as human symbols even where the study used another organism, and not in the table's order.

Column: Table1.XLSX-Table_S1-Unnamed_0
Caption: We extract the bed files of 690 ChIP-seq experiments of **1**  Click here for additional data file
Genes (154): ARID3A, ATF1, ATF2, ATF3, BACH1, BATF, BCL11A, BCL3, BCLAF1, BDP1, BHLHE40, BRCA1, BRF1, BRF2, CBX3, CCNT2, CEBPB, CEBPD, CHD1, CHD2, CREB1, CTBP2, CTCF, CTCFL, E2F1, E2F4, E2F6, EBF1, EGR1, ELF1, ELK1, ELK4, ESR1, ESRRA, ETS1, EZH2, FOS, FOSL1, FOSL2, FOXA1, FOXA2, FOXM1, FOXP2, GABPA, GATA1, GATA2, GATA3, GTF2B, GTF2F1, GTF3C2, HDAC1, HDAC2, HDAC6, HDAC8, HMGN3, HNF4A, HNF4G, HSF1, IKZF1, IRF1, IRF3, IRF4, JUN, JUNB, JUND, KDM5A, KDM5B, MAFF, MAFK, MAX, MAZ, MBD4, MEF2A, MEF2C, MTA3, MXI1, MYBL2, MYC, NANOG, NELFE, NFATC1, NFE2, NFYA, NFYB, NR2C2, NR2F2, NR3C1, NRF1, PAX5, PBX3, PHF8, PML, POLR3A, POU2F2, POU5F1, PPARGC1A, PRDM1, RAD21, RBBP5, RCOR1, RELA, REST, RFX5, RUNX3, RXRA, SAP30, SETDB1, SIN3A, SIRT6, SIX5, SMARCA4, SMARCB1, SMARCC1, SMARCC2, SMC3, SP1, SP2, SP4, SPI1, SREBF1, SRF, STAT1, STAT2, STAT3, STAT5A, SUPT20H, SUZ12, TAF1, TAF7, TAL1, TBL1XR1, TBP, TCF12, TCF3, TCF7L2, TEAD4, TFAP2A, TFAP2C, THAP1, TRIM28, UBTF, USF1, USF2, WRNIP1, YY1, ZBTB33, ZBTB7A, ZEB1, ZKSCAN1, ZNF143, ZNF217, ZNF263, ZNF274, ZZZ3

Column: Table1.XLSX-Table_S6-Unnamed_1; Table1.XLSX-Table_S6-Unnamed_2
Caption: We extract the bed files of 690 ChIP-seq experiments of **1**  Click here for additional data file
Genes (9): BATF, BCL11A, EBF1, IRF4, MEF2A, MEF2C, PAX5, POU2F2, RUNX3

Column: Table1.XLSX-Table_S10-Unnamed_0
Caption: We extract the bed files of 690 ChIP-seq experiments of **1**  Click here for additional data file
Genes (113): ARNT2, ATF3, ATF6, BACH2, BARHL1, BARHL2, CDC5L, CEBPE, CREB5, DLX3, DLX5, DMRT2, EGR4, ELF1, ELF3, ELF5, ELK1, ELK3, EN2, EOMES, ERG, ESR2, ETS1, ETV7, FOXA1, FOXA2, FOXD1, FOXD3, FOXN1, GATA2, GCM1, GFI1B, GTF2IRD1, HAND1, HINFP, HIVEP2, HMX3, HOXA13, HOXB13, HOXB3, HOXB4, HOXB6, HOXB8, HOXC10, HOXC8, HOXD12, HOXD13, HOXD9, ING4, ITGB2, KLF12, LMO2, MAF, MAFB, MAFG, MEF2C, MEIS1, MEOX1, MTERF1, MYBL2, MYCN, MYF6, MYOD1, NANOG, NEUROD1, NFE2L3, NKX2-2, NKX3-1, NKX3-2, NR1H3, NR1I2, NR4A2, NR5A1, OTX1, PAX1, PAX2, PAX7, PAX8, PDX1, PITX1, PITX2, PKNOX2, POU1F1, POU4F1, POU4F3, PRDM1, PRRX2, RARA, RARB, RARG, RREB1, RUNX1, RUNX2, SIX1, SMAD5, SOX15, SOX18, SOX2, SOX5, SPI1, STAT4, TAL1, TFAP2A, TFAP2B, TFAP2C, TFCP2, TFF3, TP63, ZBTB6, ZIC1, ZIC2, ZNF217, ZNF350

Column: Table1.XLSX-Table_S10-Unnamed_11
Caption: We extract the bed files of 690 ChIP-seq experiments of **1**  Click here for additional data file
Genes (163): ALX3, ALX4, AR, ARNT2, ARX, ATF3, ATF6, ATOH1, BARHL2, BARX2, BMAL2, CDC5L, CDX1, CEBPA, CEBPG, CEBPZ, DLX5, DMBX1, E2F4, ELF1, ELF3, ELF5, ELK1, ELK3, EOMES, ERG, ESR2, ETS1, ETV7, FOXA1, FOXA2, FOXD1, FOXF1, GATA2, GATA4, GCM1, GCM2, GFI1B, GLI2, GLIS1, GLIS3, GSX2, GTF2IRD1, HAND1, HIVEP2, HMX1, HMX3, HNF1A, HOXA10, HOXA13, HOXA2, HOXB1, HOXB3, HOXB4, HOXB5, HOXB6, HOXB9, HOXC11, HOXC12, HOXC5, HOXC6, HOXC8, HOXC9, HOXD12, HOXD13, HOXD3, IRF8, IRX2, IRX6, ITGB2, KLF12, LEF1, LHX2, LHX8, LMO2, MAF, MAFB, MAFG, MEF2C, MEIS1, MEOX1, MTERF1, MYB, MYBL2, MYCN, MYF5, MYF6, MYOD1, NANOG, NEUROD1, NFATC1, NFE2L3, NFIX, NHLH1, NKX2-2, NKX2-5, NKX3-1, NR0B1, NR1H3, NR1I2, NR4A2, NR5A1, OTX1, PAX1, PAX3, PAX7, PAX8, PDX1, PITX1, PITX2, PKNOX2, POU1F1, POU2AF1, POU2F2, POU3F1, POU4F1, POU4F3, POU5F1, PRDM1, PRRX2, PURA, RARA, RARB, RARG, RAX, RFX4, RORB, RREB1, RUNX2, RUNX3, SIX1, SIX6, SMAD5, SMAD9, SOX15, SOX18, SOX5, SOX6, SOX8, SOX9, SPI1, SPIB, STAT4, STAT5B, TAL1, TBX15, TBXT, TFAP2A, TFAP2B, TFAP2C, TFDP2, TFEC, TFF3, TLX2, TP63, VAX1, VAX2, VSX1, ZBTB6, ZFP42, ZIC1, ZIC2, ZNF217
